Paper: PMC12385176
Source: Rummagene, which extracts columns of genes from supplementary tables. Genes are given as human symbols even where the study used another organism, and not in the table's order.

Column: diagnostics-15-02037.nxml-Table_1-Gene; diagnostics-15-02037.nxml-Table_1-HGNC
Genes (21): FGG HTN1 TPSD1 MMP9 TBX10 CGA PXDNL TRH BEX1 ALPI GPX2 IL20 CRISP3 NRIP3 CSN3 TPSAB1 ORM1 CASP14 TUBGCP3 FSIP1 AKR1B10

Column: diagnostics-15-02037.nxml-Table_2-Gene; diagnostics-15-02037.nxml-Table_2-HGNC
Genes (14): CYP2A7 ITGA7 DCD KRT86 DMKN CHGB CARTPT SBSN IRS4 AOC3 OBP2B KRT6A IFITM10 FABP4

Column: diagnostics-15-02037.nxml-Table_4-Gene
Genes (5): CARTPT GPX2 TPSD1 FABP4 MMP9

Column: diagnostics-15-02037.nxml-Table_5-Gene
Genes (5): CDKN1A ATM CHEK1 RAD51 BRCA2
